Gene lists read by software from the paper's tables and supplementary files (Rummagene). Names were converted to human gene symbols, whatever the organism studied; row order is not kept.

Genes (15): IGFALS FGFRL1 FGFR4 STAT5B GDF5 FGFR1 CTNNB1 PTCH1 WNT1 BMPR1B HHIP IHH GHR FGFR3 GH1
Column: ijms-26-09300.nxml-Table_1-Gene

Paper: PMC12525403
